Paper: PMC13602637
Gene lists read by software from the paper's tables and supplementary files (Rummagene). Names were converted to human gene symbols, whatever the organism studied; row order is not kept.

Column: v1.xml-Table_3-Marker
Genes (6): BMP8A, BMP2, BMP7, BMP6, BMP4, SPARC
